Paper: PMC12832936
Gene lists read by software from the paper's tables and supplementary files (Rummagene). Names were converted to human gene symbols, whatever the organism studied; row order is not kept.

Column: frph-07-1719934.nxml-Table_1-Gene_symbol
Genes (12): PCP4 DRC10 IQCF1 IQCK IQCN IQCH IQGAP2 DRC9 IQSEC3 IQUB IQGAP1 LRRIQ1
